Paper: PMC7580303
Source: Rummagene, which extracts columns of genes from supplementary tables. Genes are given as human symbols even where the study used another organism, and not in the table's order.

Column: v1.xml-Table_1-Gene_symbol
Genes (16): NUF2 CCNE2 TSPAN13 SEL1L3 SESN2 MCM10 NIBAN1 TRIB3 DIRAS3 IL20RB CHAC1 CDC6 GDF15 MMP12 SLC7A11 RRM2
